Source: Rummagene, which extracts columns of genes from supplementary tables. Genes are given as human symbols even where the study used another organism, and not in the table's order.

Genes (456): ABCA4 ABHD4 ABLIM1 ABTB3 ACTG1 ADAM19 ADAMTS14 ADGRG3 ADGRV1 AKAP12 ALDH1A3 ALOXE3 ALPK1 ANKRD37 ANKRD6 ANO5 ANXA7 AOC2 APOBR APOL6 ARHGAP1 ARL2BP ARPC5 ASNSD1 ATAD2B ATIC ATL1 ATOSA ATP11A ATP8B2 ATRAID AVL9 B3GALT5 B4GALNT3 BABAM2 BCAS3 BMF BMX BNC1 BPIFB4 BTAF1 C1R C1S C3 CA13 CADPS2 CALCOCO1 CAV1 CBR3 CCDC136 CCDC39 CCL2 CCL26 CCNG2 CCPG1 CCT2 CD101 CD164 CD274 CDC42SE1 CDH1 CDH17 CDHR4 CDKN1A CFAP276 CFAP69 CHN2 CHST11 CHST4 CLIC1 CLIC2 CLTB CMYA5 CNBD2 CNOT9 COL12A1 COL5A1 COMMD3 COPG2 COQ5 COX10 CPNE2 CREB3L1 CREBRF CSF2 CTIF CWH43 CYBRD1 CYP26A1 CYTH3 DAB2 DCBLD2 DERL1 DGKD DHODH DLX4 DNAH6 DNAJC11 DNAJC22 DNAJC5 DNAJC8 DOC2B DOCK11 DOCK8 DPY19L3 DSP DTD1 DTX3L DUSP1 DZANK1 E2F7 ECSCR EEF2 EFEMP1 EGF EGLN1 EGR1 EHF EID1 EIF4G2 ELAPOR1 ELL3 ELMOD1 ELOVL2 EMC7 ENPP5 EPHA7 EPHB2 EPHX4 ERBB3 ERGIC2 ERN1 ESRP1 EZR F5 FAM111A FAM117B FAM3C FARP1 FBXO3 FBXO32 FBXO33 FGF1 FGL2 FHDC1 FILIP1 FNDC1 FNDC7 FOLH1 FOSB FRMD4B FRMPD1 FZD9 G6PC2 GABARAPL1 GALNT2 GALNT3 GBP6 GFAP GFRA3 GJB2 GM2A GPD2 GPNMB GPR137B GPR137C GULP1 HADH HAP1 HEG1 HK2 HMGCR HMOX1 HNRNPA1 HOOK1 HORMAD2 HOXD10 HPSE HSD17B12 HSPA1A HSPA5 IDH1 IFI44 IFIH1 IL15RA IL2RA IL33R IL7R IMPDH2 INPP5K INTS9 IRF1 ITGB8 JAG1 JAK1 JMY KCNH1 KCNH7 KCNJ15 KCNMB3 KCNQ5 KDM5A KDM6A KIF27 KIF3C KIF5A KIF9 KIFBP KLHL24 KLHL8 KRT27 KRT75 LATS2 LGALSL LNPEP LRIG3 LRP2 LRRK1 LUC7L LY96 LYVE1 MAK MANF MAP2K4 MARCHF3 MAT2B MCF2L2 MCU MDM2 MERTK MITF MLLT3 MLXIP MMRN1 MRPL37 MSH4 MSX1 MTMR14 MTUS1 MXI1 MXRA8 MYCBPAP MYD88 MYH3 MYO1D MYO5B NAP1L2 NDRG4 NDUFA8 NDUFAF2 NEURL3 NFKBIA NGRN NIBAN1 NIPAL2 NIPAL3 NOP16 NOVA1 NPTX1 NPY1R NQO1 NR1H4 NRIP1 NTN4 OSBPL3 PADI2 PAK2 PALM2AKAP2 PARD6B PARP12 PARP9 PCDH17 PCDH18 PCSK2 PCSK6 PCTP PDCD4 PDE3A PDE4B PDK4 PERP PHACTR2 PIK3AP1 PIP4K2B PIP4K2C PIPOX PKIB PLA2G4A PLA2G4E PLCG2 PLCL2 PLEK2 PLIN2 PLPPR5 PLS1 PMP22 PMPCA POLR3D POSTN POU2AF1 PPARG PPL PPP1R18 PPP3CB PRKCH PRKG2 PRMT1 PROM1 PRR9 PSMB6 PSMB9 PTGFRN PTPRM PTX3 PVR QSOX1 RAB29 RAB32 RAB39A RALGAPA2 RASAL2 RASGRF2 RASL11A RC3H1 RCAN2 RELL1 REST RFX3 RGS4 RHBDL2 RHEBL1 RHPN2 RIGI RMND5A RNASEL RNF128 ROBO1 ROS1 RPL13A RPL15 RPL7A RPS23 RPS6KA2 RPS6KA5 RPS8 RSL1D1 SAXO2 SCARB2 SCN1A SCN4B SCN9A SEMA7A SERPINB10 SERPINB12 SERPINB5 SERPINI1 SFRP2 SGK1 SH3D19 SH3RF1 SHMT1 SLC25A19 SLC26A7 SLC2A3 SLC35E1 SLC37A2 SLC39A9 SLC43A2 SLC7A5 SLC8A3 SLC9A1 SLCO5A1 SLITRK3 SLITRK5 SMC6 SMYD4 SOD2 SORBS2 SORL1 SOS2 SPARCL1 SPRY1 SRGN SSBP2 ST3GAL6 STAT3 STBD1 STC1 STC2 STEAP2 STING1 STK17B STK26 STK38 STMND1 STON2 SULT1C4 SUN2 SUPT3H TBC1D1 TBC1D13 TCF7 TCP11L1 TCP11L2 TDRKH TENM2 TEX14 TGFB3 THOC6 TICRR TIMM8B TLL1 TLR1 TLR3 TMEM245 TMEM254 TMEM38A TMT1A TNFAIP3 TNN TOM1L1 TOMM6 TRANK1 TRAPPC3L TRAPPC4 TRIM63 TRIR TRMT9B TRPM7 TRUB1 TSPAN33 TTC39B TTPA TUBA1C TUBB TULP4 UBE2U UNC5C VASH2 VIM VLDLR VRK3 WDR37 WIPI2 XIRP2 XK XKRX ZDHHC7 ZDHHC9 ZEB2 ZFAND2A ZFHX3 ZNF226 ZNF385B ZNF804B ZP2
Column: 41598_2020_69619_MOESM10_ESM.xlsx-Sheet1-Unnamed_1
Caption: compared the radiotherapy-treated cells transfected with negative control siRNA to irradiation-treated HSP70 knockdown cells, **9**  Supplementary information 10

Genes (440): ABCA4 ABCA8 ABHD2 ABI3BP ABLIM3 ACACA ACAD10 ACTN1 ADAM32 ADAP2 ADD3 ADGRA3 ADGRD1 ADGRV1 ADORA2A AHCYL2 AIG1 ALDH1A1 ALDH1L2 ALOXE3 AMIGO2 AMOTL2 ANGPTL4 ANK1 ANKRD66 ANTXR1 APOBR APOD AQP1 AQP3 ARHGAP20 ARHGEF28 ARMC2 ARMC3 ARRDC4 ASNS ASPM ATF4 ATP1B2 ATP8A1 ATP8A2 ATPAF2 B3GALT5 BAALC BCAS3 BMAL2 BMP4 BMX BPIFB4 C19orf38 C5orf46 C6orf132 CA1 CA13 CA2 CAGE1 CARS1 CASP7 CBLB CBLN3 CCDC180 CCL17 CCND1 CCR7 CD36 CD38 CD86 CD96 CDC42EP3 CDH13 CDH17 CEACAM1 CFAP300 CFAP96 CHGA CHMP4C CHRDL1 CHRNA5 CKAP4 CLIP1 CLRN2 CLYBL CNGA1 COL11A1 COL12A1 COL3A1 COL7A1 CRYAB CRYBA4 CRYL1 CSRP1 CTBS CUBN CXCL8 CYP1A1 CYP24A1 CYP51A1 CYP7A1 DCBLD1 DDX25 DDX51 DENND2A DGKB DHRS2 DLGAP1 DOK5 DRC2 DUSP1 ECSCR EDEM1 EDEM2 EGFLAM EGR1 EHF EIF2AK3 ELAPOR2 ELOVL2 ELOVL5 ELOVL6 ENPP5 EPAS1 EPB41L3 EPHA2 EPHA4 ERLEC1 ERMN ERRFI1 ESRP1 EYA2 EZR FAM114A1 FAM171B FAM20C FAM78A FAXDC2 FBLN7 FBN2 FERMT1 FEZ1 FGF9 FGFBP1 FGL2 FHL2 FKBP11 FOS FOSB FRAS1 FSTL4 FYN G6PC2 GADD45B GALNT15 GASK1B GCKR GJB2 GLB1 GMDS GNB5 GOLIM4 GPNMB GPR87 GPRASP2 GPRC5A GRAP2 GRB14 GREB1 GRHL2 GRHL3 GRIA2 GRIK2 GXYLT2 H1-2 H1-4 H2AC4 H2AC6 H2AZ1 H2BC18 HABP4 HEBP2 HEPACAM2 HIVEP3 HMGB3 HNRNPH2 HOXA13 HOXA5 HPS3 HSD17B12 HSPA5 HTR1D ICAM1 IDH1 IGFBP7 IGSF10 IL10RA IL1R2 IL33R IL34 IL6 INHBA INPP5B ITGA8 JADE1 JAKMIP2 JAM3 JAML KCNF1 KCNH7 KCNJ15 KCNQ5 KLHL5 KRT25 KRT27 KYAT3 LAMA2 LAMC1 LAPTM5 LBR LOXL3 LPCAT2 LRP1B LRP8 LRRC31 LRRC36 LRRK1 LYVE1 MAFF MAGED2 MAJIN MANBA MANF MAP2K3 MAP3K4 MAPT MARCHF3 MATN3 MME MMP1 MMP13 MMP3 MMP9 MMRN1 MORN4 MPDZ MPP7 MPPED2 MSMO1 MSRA MTCL1 MTFR2 MTMR4 MTMR7 MTUS1 MYH9 MYOM1 NEBL NEFH NEFM NGF NHLRC1 NHSL1 NIPAL1 NLGN1 NMB NPNT NPTX1 NPTX2 NR4A1 NRCAM NSUN7 NTN4 NTRK2 NTS NUAK2 NUDT2 NUDT7 NWD1 ODF2 OGN OLFM4 OMD PALM2AKAP2 PCDHAC2 PCP4 PDE4B PDK4 PGM5 PID1 PIPOX PIR PKD1L3 PKHD1L1 PLA2G2C PLA2R1 PLAU PLCH1 PLIN2 PLSCR4 PMEL POMT2 POPDC1 POU3F2 PPP1R15A PRIMA1 PRKAR1B PRKCD PROM2 PROS1 PROX1 PRRX1 PRTFDC1 PRTG PSAT1 PSPH PTGFR PTGR1 PTGS2 PTPN13 PXDNL RAPGEF4 RASGRF2 RASSF4 RBL2 RCAN1 RCN1 RDH10 RFPL4B RFX7 RGS16 RGS2 RGS4 RGS6 RND1 RNF130 ROBO1 ROS1 RRAD RTL1 RUNX1T1 RUSC2 S100A2 SCN2A SCN2B SCN4B SEL1L SELE SELL SEMA3A SEMA6D SERPINB10 SERPINB11 SERPINB2 SERPINF1 SERTAD4 SESN2 SH3BP5L SH3GL3 SHB SHTN1 SIX1 SLC17A5 SLC17A8 SLC1A2 SLC1A4 SLC1A5 SLC35G2 SLC38A1 SLC38A11 SLC39A8 SLC3A2 SLC43A2 SLC44A3 SLC5A11 SLC7A11 SLC7A2 SLC9A9 SLITRK3 SMYD4 SNAI1 SNX24 SORBS1 SPATA17 SPP1 SPP2 SQLE STARD8 STING1 STK26 STPG1 SUGP2 SUSD1 SYCP1 SYN2 SYT9 SYTL4 SYTL5 TAF15 TBC1D30 TCAF1 TCP11L2 TENM2 TEX14 TFAP2C TFG TG TGM2 TGM3 TMEM100 TMEM163 TMEM192 TMEM267 TMPRSS11B TMPRSS11E TNFRSF11B TNFRSF9 TNIP3 TNN TNNC1 TNS4 TRH TRIB3 TSPAN5 TUBA4A TXK TXN TXNIP UBE2QL1 UPB1 USP28 VEGFA VGF VGLL2 VLDLR VPS35L WDR17 WNT6 WNT7A XG YARS1 ZDHHC18 ZNF804B
Column: 41598_2020_69619_MOESM6_ESM.xlsx-Sheet1-Unnamed_1
Caption: and 131 in the HSP70 knockdown cells (p < 0.01 and log ratio > 0.**5**)  Supplementary information 6

Genes (23): BPIFB4 CHRNA5 DOK5 ELAPOR2 ELOVL6 EPB41L3 FBLN7 GRB14 IDH1 IGFBP7 MMP9 MPDZ MYOM1 NEFH NPTX2 NRCAM NWD1 PMEL SEMA3A SLC5A11 SPP2 STING1 TNN
Column: 41598_2020_69619_MOESM12_ESM.xlsx-Sheet1-genes_present_siHSP70_cells_only_in_response_to_HT
Caption: in 24 genes differentially expressed in knockdown cells only (Fig. 5C and Supplementary Table **11**)  Supplementary information 12

Genes (66): ADAMTS2 ADD2 ARHGAP20 ARHGEF28 ARMC3 ATF3 CA1 CDKN1B CFAP300 COL13A1 COL15A1 COL1A2 COL3A1 COL5A1 CREB3L1 CXCL8 DDIT4 DHRS9 EGFLAM EGR1 EHF ELOA EPHB2 F2RL2 FAF2 FAM20C HK2 HNF4G HOXA13 IL7R ITIH2 JRKL MAPT NPTXR NR4A2 NUB1 PCBP3 PDE4B PDIA4 PDK4 PHLDB2 PKHD1L1 PKP2 PLCL1 PRPH2 PRTFDC1 RDH10 SAMD15 SCEL SDC1 SEMA4D SERPINB5 SERPINF1 SESN2 SLC12A6 SLC1A5 SLC3A2 SLC7A5 SORBS1 THNSL1 TMPRSS11E TNNT1 TRIB3 TTC17 VDR VEGFA
Column: 41598_2020_69619_MOESM12_ESM.xlsx-Sheet1-genes_present_siHSP70_cells_only_in_response_to_HTRT
Caption: in 24 genes differentially expressed in knockdown cells only (Fig. 5C and Supplementary Table **11**)  Supplementary information 12

Genes (448): ABCA4 ABCG1 ABHD2 ABHD3 ACACA ACADL ACADM ACAT2 ADD3 ADGRA3 ADGRD1 ADGRF5 ADGRG2 ADGRG3 ADGRL2 AEN AGO2 AKAP6 ALCAM ALDH1A1 ALDH1L2 ALDH3A1 ALMS1 AMMECR1 AMOT ANKRD45 ANKRD66 ANTXR1 AQP1 AQP3 ARB2A ARHGAP28 ARHGAP31 ARMC3 ASPM ASPN ATF3 ATP1B2 ATP2C2 ATP8A1 B3GALT5 B4GALT6 BARX2 BCAS3 BDH2 BID BMAL2 BPIFB4 BRDT C1R CA13 CA2 CACNA2D1 CAMK2D CAPN8 CBLN3 CCDC13 CCDC180 CCL17 CCL22 CCL25 CCN1 CCR7 CDC14B CDH17 CDK14 CDKN1A CDON CDS1 CEACAM1 CES2 CFAP96 CFTR CHD9 CHGA CHORDC1 CHPT1 CHRDL1 CHRNA5 CHRNA6 CHST9 CIDEC CKAP4 CLCA2 CLYBL CMYA5 COL11A1 COL12A1 COL14A1 COL4A5 COLEC12 CPNE5 CRYAB CRYL1 CSMD3 CSRP1 CTSS CUL4B CYP1A1 CYP1A2 DCLK2 DCT DDX25 DGKI DHTKD1 DIPK2A DKK2 DLGAP1 DNAAF11 DNAH10 DNAJB1 DOK5 DPY19L1 DPYD DPYSL2 DRAM2 DUSP1 DUSP5 DYNC2LI1 DYNLT3 E2F7 ECSCR EDEM1 EFCAB7 EFEMP1 ELAPOR2 ELOVL6 EOGT EPB41L3 EPHX4 EPS8 ERICH4 ERN1 ERO1A ERRFI1 ESYT3 EVC2 EXT2 F2RL2 FAM114A1 FAM120A FBLN7 FBN2 FBXL7 FBXO32 FDFT1 FGF1 FGFBP1 FHAD1 FILIP1 FITM2 FNDC9 FOLH1 FOXO4 FOXP2 FRAS1 FSD1 FUCA1 G6PC2 GABBR2 GALNT15 GAP43 GASK1B GCA GJB2 GMDS GNPTAB GOLIM4 GPC3 GPR160 GPRASP2 GPRC5A GRAP2 GRB14 GRIA2 GRIK2 GRPR GXYLT2 H1-1 H2BC18 HERC6 HPS3 HSD17B12 HSPA4L ICAM1 IDH1 IFT80 IGFBP7 IL1R2 IL2RG IL33R INPP5K INSC INSIG1 IQGAP2 IQSEC3 IQUB ITGB8 ITIH2 ITK JADE1 JAK3 JAM3 KCNJ3 KCNQ5 KDM1B KLF10 KLHL14 KLHL5 KLHL6 KRT24 KRT25 KRT27 KYAT3 L3HYPDH L3MBTL3 L3MBTL4 LAMC1 LAPTM5 LBR LGR4 LGSN LIF LIMCH1 LIPC LMBR1L LMCD1 LPCAT2 LRAT LRBA LRIG3 LRP8 LRRC34 LYVE1 MAN1A1 MANBA MANEA MAP2K3 MARCHF3 MATN3 MBOAT1 METTL9 MIPOL1 MME MMP1 MMP13 MMP24 MMP3 MMP9 MMRN1 MORC4 MPDZ MPHOSPH9 MPP7 MPZL1 MSH4 MT-CYB MT-ND2 MT-ND4 MT-ND4L MT-ND5 MTMR7 MX1 MYCBPAP MYO1D MYO5C MYOM1 MYPN NCOA7 NEFH NEFM NEO1 NETO2 NIBAN1 NIPSNAP3B NMB NMNAT2 NPNT NPTX2 NR1H4 NRCAM NRP1 NSUN7 NT5DC1 NWD1 OCA2 ODF2L OLFM3 OMD OSBPL3 OSTM1 P2RX6 PALM2AKAP2 PARD3B PATJ PCNA PCNX4 PDE1A PDE6C PDGFRA PDK2 PES1 PGM1 PHTF1 PID1 PIP4P2 PIPOX PIWIL2 PKD2 PLA2G2C PLA2G4E PLAU PLCH1 PLEK PLEKHA2 PLEKHH2 PLIN2 PMAIP1 PMEL POGLUT3 POU2AF1 PPP1R15A PPP3CB PPP4R4 PRDM14 PRKAR2B PROM2 PRR9 PRRG4 PRRX1 PRXL2A PTGS2 PTPRC PTPRG PTPRK PXN RAB39A RALB RASGRF2 RBBP7 RBM47 RBP4 RBPMS RDH10 RFPL4B RFX8 RGS4 RND1 ROS1 RRAD RRM2 RRM2B SAMD9L SANBR SARM1 SCARA5 SCD SCN2B SEL1L SEMA3A SEMA3D SEMA6D SERPINA12 SERPINB10 SFRP2 SH3BP5L SHB SHTN1 SIX1 SIX4 SLC13A4 SLC17A8 SLC1A2 SLC1A3 SLC43A2 SLC44A1 SLC44A3 SLC52A3 SLC5A11 SLC5A2 SLC7A2 SMARCA1 SMARCA2 SMPD3 SNRPD2 SPAG6 SPG11 SPIN4 SPP1 SPP2 SPPL2A SQLE SRARP SSBP2 STAU2 STC2 STING1 STK26 SUCLG2 SUSD1 SV2B SVEP1 SVIL SYNE2 SYNGR4 SYTL5 TAF15 TAGLN TBC1D8B TCTN1 TDRD7 TENM2 TENM3 TENM4 TENT5A TEX14 TG TGM2 TGM3 TMC5 TMEM192 TMT1A TMX4 TNFRSF9 TNN TNNC1 TNNT1 TRIB1 TRPM7 TTC21B TTC7B TUBA4A TWNK TYW2 UBA52 UNC5C UNC80 USH2A VCAN VIPR2 VPS13A XDH YJEFN3 ZDHHC15 ZFP36L2 ZNF185 ZNF804B ZPLD1
Column: 41598_2020_69619_MOESM7_ESM.xlsx-Sheet1-Unnamed_1
Caption: Interestingly, the combined treatment, thermoradiotherapy, resulted in **6**  Supplementary information 7

Genes (440): ABCA9 ABHD18 ABHD2 ACACB ACHE ACKR3 ACOT11 ACTA1 ACTN1 ACVR1B ADAMTS14 ADAMTS20 ADAMTSL3 ADAP2 ADGRL2 ADORA2A AFAP1 AKAP11 ALMS1 AMMECR1 ANKRD10 ANKRD37 ANKRD50 APLF APOD AQP1 AQP3 ARHGAP20 ARHGAP23 ARHGAP28 ARHGAP35 ARHGAP6 ARHGEF28 ARMCX3 ARRDC3 ASPN ATG14 ATP8B1 BANK1 BARD1 BCAR3 BCL2L11 BHLHE40 BICC1 BMF BMP4 BNIP3 BRF2 C10orf90 C11orf24 C2orf72 C3orf70 C6orf132 CA1 CA14 CA9 CABCOCO1 CACNB1 CAGE1 CALB1 CALHM6 CALML6 CAMKV CARF CAST CBLB CCDC9B CCNA1 CCND1 CCNE1 CCNE2 CCR7 CD86 CDC14A CDH7 CDKL5 CDKN1B CDKN2C CDON CDR2 CEMIP CEP78 CFAP263 CFAP300 CFAP69 CFAP95 CHRNA9 CLIC3 CMTM4 COL24A1 COL25A1 COL3A1 COXFA4L2 CRYAB CSRP1 CST7 CXCL8 CYB5R1 CYP24A1 CYP26B1 CYTH3 DACT1 DAPK3 DCLK1 DCLK2 DDIT4 DDRGK1 DENND2B DGAT2 DGKG DHX37 DIPK2A DLX3 DNAH11 DNAH3 DNASE1L2 DNHD1 DNM3 DOK5 DORIP1 DPY19L1 DPY19L3 DRC2 DTNA DUSP1 DYNLT3 E2F7 E2F8 EDNRB EGFLAM EGLN1 EGR1 EHD1 EHD4 ELAPOR2 ELK3 ELOVL2 ELOVL7 ENC1 EPAS1 EPHA2 EPHA7 EPN2 EPN3 ESM1 ESRP1 ESRRB EVA1A EVI2B EVI5 EZH1 EZR FAM162A FAM171B FAM78A FGF10 FGF11 FGF9 FGL2 FHDC1 FHL2 FILIP1L FMN1 FMO5 FOS FOXD3 FOXF1 FRAS1 FZD4 GADD45B GARIN1A GAS6 GATM GDF9 GJB2 GK5 GLI3 GPC3 GPRC5A GRAP2 GRB10 GREB1 GREB1L H1-4 H2AC6 HGF HIVEP3 HK2 HLF HMGB3 HNF4G HOXA13 HOXA2 HOXA5 HPS3 HR IL1A IL1R1 IL34 IL7R IMPG2 ISG15 ITGA4 ITGB6 JCAD JPT1 JRKL KCNF1 KCNH7 KCNK10 KCNMB3 KIF13B KIF5A KIT KLF11 KLF6 KLHL14 KMT5B KRT25 L3MBTL3 LAMA2 LAPTM5 LAT2 LEF1 LGALS3 LGMN LGR4 LHX2 LHX8 LHX9 LIMK2 LIMS2 LMO4 LPCAT2 LRAT LRCH1 LRIG3 LRP8 LRRC1 LRRTM2 LY96 MACROH2A2 MAK MAN1A1 MANEA MAP2K3 MARCHF3 MAT1A MCAM MEIS1 MFSD2B MLLT11 MMD MSH6 MSRA MTMR4 MXI1 MYB MYBPC2 MYL9 MYZAP N4BP2 NDST3 NGF NLGN1 NPTX1 NR2C2 NR2E1 NR4A1 NR4A2 NRN1 NSUN7 NUAK2 NWD1 OAS2 OGN OXR1 PBX3 PCDHAC2 PCP4 PCSK1 PDE4B PDE4D PDGFRA PDXP PDYN PEA15 PEG10 PER3 PHKG1 PHLDB2 PID1 PIGM PIP4P2 PKHD1L1 PLAU PLAUR PLCH1 PLCXD2 PLEKHA2 PLSCR4 POLR3D PPM1J PPP1R13B PPP1R3C PRAM1 PRICKLE2 PRKG2 PROCR PROM1 PSAT1 PTGER2 PTGFR PTGS2 PTMA PTPRE PXN PYGL RAB39A RAPGEF4 RASGRP2 RASSF1 RASSF5 RBL2 RBM47 RBM4B RBMS2 RBP4 RBPMS RCAN1 RCOR2 RDH10 RFX7 RGS2 RGS6 RMI2 RNF212B RNF25 ROBO4 RPS6KA2 RPS6KA5 RUSC2 RWDD3 S100A8 SALL1 SAMD15 SAMTOR SATB2 SCN2A SELL SELP SEMA6D SERPINI1 SERTAD4 SFN SHBG SIK3 SIX4 SLAIN1 SLC12A6 SLC12A8 SLC25A36 SLC38A11 SLC39A8 SLC60A1 SLC6A13 SLITRK6 SNAI1 SNAPC5 SOX9 SP1 SP7 SPATA6L SPEN SPINK5 SPOCK1 SPP1 SPRY1 SSBP2 STARD8 STARD9 STK17B STN1 SYN1 TAGLN TAGLN3 TENM4 TENT5A TENT5B TFAP2A TGFB1I1 TGM1 TGM3 THSD7A TIAM1 TINAGL1 TMEM131L TMEM255A TMEM26 TMEM267 TMEM45A TMEM74 TMEM97 TMPRSS11B TMPRSS11E TNFAIP8 TNNC2 TNPO2 TNS4 TPM2 TPM4 TPST2 TRIB1 TRIP10 TRMT9B TTPAL TTYH2 TUBA4A TXNDC16 UNG USP53 VAV3 VDR VEZF1 WASF1 WNT5A WWC1 XK XRRA1 YWHAG ZBTB14 ZBTB25 ZC2HC1B ZDHHC18 ZFHX4 ZNF292 ZNF395 ZNF521 ZNF827 ZYG11A
Column: 41598_2020_69619_MOESM4_ESM.xlsx-Sheet1-Unnamed_1
Caption: 12 differentially expressed genes (p < 0.01 and log ratio > 0.5; Supplementary Table **3**)  Supplementary information 4

Genes (7): C1R EMC7 GPNMB HSPA1A MMP1 MMP13 RASAL2
Column: 41598_2020_69619_MOESM1_ESM.docx-1-Gene_symbol
Caption: at the density of 50,000 cells/well the day before transfection (adapted from Nytko et al.)**1**  Supplementary information 1

Paper: PMC7391659 (part 2 of 2)
